Paper: PMC13520742 (part 2 of 2)
Gene lists read by software from the paper's tables and supplementary files (Rummagene). Names were converted to human gene symbols, whatever the organism studied; row order is not kept.

Column: mmc2.xlsx-ID_Batch_5-Unnamed_4
Genes (861): A1CF, AADAC, AADAT, AARS1, AASS, ABAT, ABCB11, ABCC2, ABCD2, ABCD3, ABHD14B, ABRA, ACAA1, ACAA2, ACACA, ACAD11, ACAD9, ACADL, ACADM, ACADS, ACAT1, ACAT2, ACLY, ACO1, ACO2, ACOX1, ACOX2, ACP1, ACSF2, ACSL1, ACSL5, ACSM3, ACSM5, ACSS3, ACTA2, ACTB, ACTG1, ACTR2, ACTR3, ACY1, ADH5, ADHFE1, ADI1, ADK, ADSL, AGL, AGMAT, AGXT, AGXT2, AHCY, AHSG, AIFM1, AK2, AK3, AKR1A1, AKR1D1, AKR7L, ALB, ALDH1A1, ALDH2, ALDH3A2, ALDH4A1, ALDH5A1, ALDH6A1, ALDH7A1, ALDH8A1, ALDH9A1, ALDOB, ALG1, ALPL, ALYREF, AMACR, AMDHD1, AMPH, ANKRD55, ANPEP, ANXA5, ANXA6, AP1B1, AP2A2, AP2M1, APOA4, APOB, APOOL, ARCN1, ARF1, ARF6, ARHGDIA, ARPC1A, ARPC2, ARPC3, ARPC4, ARPC5, ASMTL, ASPH, ATAD3A, ATIC, ATL2, ATP1A1, ATP1B1, ATP2A2, ATP5F1A, ATP5F1B, ATP5F1C, ATP5F1D, ATP5F1E, ATP5ME, ATP5MF, ATP5MG, ATP5PB, ATP5PD, ATP5PF, ATP5PO, ATP6V1A, AUH, B3GAT1, BAAT, BAZ1A, BCKDHA, BCKDHB, BDH2, BKGD, BLMH, BPHL, BPNT1, BRWD1, BSG, C1QBP, C3, CA2, CALR, CALR3, CALU, CAND1, CANX, CAP1, CAPRIN1, CAPZA2, CAT, CBR1, CBS, CCT2, CCT3, CCT4, CCT5, CCT6B, CCT7, CCT8, CD36, CD81, CDK5R2, CDKL2, CFL2, CHCHD2, CHCHD3, CHDH, CISD1, CLIC4, CLTA, CLTC, CMPK1, CMPK2, CNDP2, CNR1, COCH, COMT, COMTD1, COPA, COPB1, COPB2, COPG1, COQ7, COQ8A, COQ9, COX4I1, COX5A, COX5B, COX7A2, COX7C, COXFA4, CPPED1, CPT1A, CPT2, CRAT, CREG1, CRYL1, CRYZ, CS, CSE1L, CTH, CTNNA1, CTNNB1, CTNND1, CTSB, CTSD, CTSH, CUEDC1, CUTC, CYB5A, CYB5B, CYB5R2, CYP27A1, CYP2D6, CYP2W1, CYP4F8, CYP4V2, CYP51A1, DAO, DARS1, DBI, DBT, DCXR, DDC, DDOST, DDT, DDX3X, DDX43, DDX51, DECR1, DEPDC1, DHRS7, DHTKD1, DLAT, DLD, DLST, DMGDH, DNAJA2, DNM1, DPYS, DSCAML1, DSTN, DYNC1H1, ECI1, ECI2, EEA1, EEF1A1, EEF1A2, EEF1B2, EEF1D, EEF1G, EEF2, EHHADH, EIF2S3, EIF3A, EIF3B, EIF3E, EIF3F, EIF3H, EIF3J, EIF4A1, EIF4A2, EIF4E, EIF4G2, EIF5, EIF5A2, ENO1, EPHX2, EPRS1, ERCC4, ERGIC1, ERLIN2, ERP29, ERP44, ESD, ETFA, ETFDH, ETHE1, FAAH, FABP1, FABP7, FAH, FAM162A, FAM167A, FASN, FASTKD4, FAU, FBLL1, FBP1, FDPS, FDX1, FDXR, FER1L6, FERMT2, FGG, FH, FKBP4, FLNB, FMNL1, FMO3, FTCD, FTH1, GABBR2, GALK2, GALM, GALNT12, GAMT, GANC, GARS1, GART, GAS1, GATM, GBE1, GCAT, GCC2, GCDH, GCLM, GCNT1, GCSH, GDI2, GET3, GFM1, GGACT, GGT7, GK, GLB1, GLDC, GLO1, GLRX, GLRX5, GLUD1, GLUL, GMPS, GNAS, GNMT, GOLGB1, GOT1, GOT2, GPD1, GPD2, GPHN, GPI, GPT2, GPX1, GPX3, GPX4, GRHPR, GRPEL1, GRSF1, GSTK1, GSTO1, GSTZ1, GYS2, H1-0, H2AX, HAAO, HACL1, HADH, HADHA, HADHB, HAGH, HAL, HAND1, HAO1, HDGF, HDHD2, HDLBP, HEATR1, HEBP1, HEXIM1, HGD, HIBADH, HIBCH, HINT2, HIVEP1, HKDC1, HMGCL, HMGCS1, HMGCS2, HMOX1, HNRNPA2B1, HNRNPA3, HNRNPAB, HNRNPH1, HNRNPH3, HNRNPK, HNRNPM, HNRNPR, HOGA1, HPD, HPGDS, HPX, HSD17B12, HSD17B4, HSDL2, HSF5, HSP90AA1, HSP90B1, HSPA4L, HSPA5, HSPA8, HSPA9, HSPBP1, HSPD1, HSPE1, HYOU1, IDH1, IDH2, IDO2, IGFBP2, IGSF9, IMMT, IMPA1, INO80, IPO5, IPO7, IQGAP2, ISOC1, ITGB1, IVD, IYD, KARS1, KDM5B, KHK, KIDINS220, KIF27, KLHL7, KMO, KPNB1, KRT18, KYAT3, KYNU, LAMP1, LAP3, LBR, LDHA, LDHB, LGMN, LHPP, LIPA, LMAN1, LMAN2, LMNA, LMNB1, LONP1, LPGAT1, LRPPRC, LSS, LTF, LYPLA1, MAL2, MAOA, MAOB, MARS1, MAT1A, MATCAP1, MDH1, MDH2, ME1, METTL27, MGST1, MIF, MLYCD, MMUT, MND1, MOGS, MPC2, MPST, MRPL12, MSN, MT-ATP6, MT-ATP8, MT-CO1, MT-CO2, MT-ND1, MT-ND2, MT-ND4, MT-ND5, MTARC2, MTDH, MTERF2, MTHFD1, MTHFS, MTOR, MTR, MTTP, MTX2, MVD, MVK, MX2, MYCBP, MYH10, MYH9, NACA, NADK2, NAE1, NARS1, NCAM2, NDRG1, NDUFA10, NDUFA11, NDUFA12, NDUFA13, NDUFA2, NDUFA5, NDUFA6, NDUFA7, NDUFA8, NDUFA9, NDUFAB1, NDUFB10, NDUFB3, NDUFB4, NDUFB6, NDUFB8, NDUFB9, NDUFC2, NDUFS1, NDUFS3, NDUFS4, NDUFS6, NDUFS7, NDUFV1, NDUFV2, NHERF1, NIPSNAP1, NIPSNAP2, NIT2, NME2, NME4, NMRK1, NMT1, NNT, NONO, NOS1, NOX4, NPEPPS, NPM1, NQO1, NSDHL, NSF, NSUN7, NT5C2, NT5DC4, NUCB2, NUCLEOLIN, NUDT1, NUDT16L1, NUDT5, OASL, OAT, OGDH, OGN, OLA1, OSTF1, P4HB, PA2G4, PABPC1, PABPC4, PAFAH1B1, PAFAH1B2, PAH, PAICS, PAPSS2, PARK7, PATL1, PBLD, PCBD1, PCBP2, PCCA, PCCB, PCK1, PCYOX1, PDE1A, PDHA1, PDHB, PDHX, PDIA3, PDIA4, PDIA5, PDIA6, PDK4, PEBP1, PECR, PEX5, PFKFB2, PFN2, PGAM1, PGD, PGK1, PGM1, PGM2, PGRMC1, PHB1, PHB2, PHEX, PKDREJ, PKM, PLD6, PLIN2, PLS3, PODN, POLDIP2, POR, PPA1, PPA2, PPAT, PPFIA1, PPIA, PPIB, PPID, PPIF, PPP1CA, PRDX1, PRDX3, PRDX4, PRDX6, PRKAR2A, PRPS2, PSAP, PSAT1, PSMA1, PSMA4, PSMA5, PSMA7, PSMB2, PSMB3, PSMC1, PSMC5, PSMC6, PSMD12, PSMD13, PSMD7, PSME3, PSMF1, PTBP1, PTGES2, PTGES3, PTGR1, PWP2, PYGL, QDPR, QPRT, RAB10, RAB15, RAB1A, RAB2A, RAB35, RAB43, RAB4A, RAB7A, RACK1, RAD54B, RAN, RAP1GAP2, RBM19, RBP4, RBP5, RDH16, RETSAT, RGN, RGR, RHOA, RIDA, RMDN1, RNPEP, RPL10A, RPL11, RPL12, RPL13, RPL14, RPL21, RPL23, RPL23A, RPL24, RPL26, RPL27, RPL27A, RPL3, RPL30, RPL31, RPL35A, RPL5, RPL7, RPL8, RPL9, RPLP0, RPLP1, RPLP2, RPN1, RPN2, RPS10, RPS11, RPS12, RPS13, RPS14, RPS15, RPS15A, RPS16, RPS17, RPS19, RPS2, RPS20, RPS21, RPS24, RPS25, RPS26, RPS28, RPS3, RPS3A, RPS4X, RPS7, RPSA, RRBP1, RTEL1, RTRAF, SAMM50, SAR1B, SARDH, SARS1, SCARB2, SCCPDH, SDHA, SDHB, SDHD, SDSL, SEC11C, SEC22B, SEC24C, SEC31B, SEC61A1, SEC61B, SERBP1, SERPINC1, SETD3, SFPQ, SFXN1, SH3GL1, SHMT1, SHMT2, SHPK, SIRT3, SLC25A1, SLC25A11, SLC25A12, SLC25A13, SLC25A20, SLC25A3, SLC25A4, SLC25A5, SLC25A6, SLC26A5, SLC2A2, SLC37A4, SLC40A1, SLC4A1, SLC51A, SLCO1A2, SLIT2, SNRPB, SNRPB2, SNRPD3, SNRPG, SNTB1, SNX3, SNX5, SNX6, SOD1, SORD, SPR, SPTAN1, SPTBN1, SQOR, SRSF1, SRSF2, SSB, SSR1, ST13, ST8SIA6, STAT1, STEAP3, STOML2, STT3A, SUCLG1, SUCLG2, SULT1C3, SULT6B1, SUOX, SURF4, SYNCRIP, SYNJ2, TAGLN, TAGLN2, TALDO1, TARBP1, TCP1, TEX14, TFG, TGM2, THNSL2, TIMCC, TIMM13, TIMM50, TIMM8A, TKFC, TKT, TLN1, TMED2, TMED7, TMEM167A, TMF1, TMLHE, TMT1A, TNFRSF21, TOMM70, TPI1, TPP1, TRA2A, TRAP1, TRAPPC8, TRPM5, TSFM, TST, TTC38, TTLL10, TTPA, TTR, TUBB4B, TUBGCP6, TXN, TXNDC17, TXNL1, U2SURP, UBAP2L, UBE2L3, UBE2N, UBE2V2, UBE3D, UFL1, UGDH, UGP2, UNC45A, UPB1, UQCR10, UQCR11, UQCRB, UQCRC1, UQCRFS1, UROC1, UROD, USP43, VAPA, VAT1, VCL, VCP, VDAC1, VDAC2, VDAC3, VKORC1L1, VPS35, VWA8, WBP2, WLS, WTAP, XBP1, XDH, XPNPEP3, YARS1, YWHAE, YWHAG, YWHAQ, YWHAZ

Column: mmc2.xlsx-ID_Batch_6-Unnamed_4
Genes (877): A1CF, AADAC, AARS1, AASS, ABAT, ABCB11, ABCB9, ABCC2, ABCD3, ABHD14B, ABRAXAS1, ACAA1, ACAA2, ACACA, ACAD11, ACAD9, ACADL, ACADM, ACADS, ACAT1, ACAT2, ACLY, ACO1, ACO2, ACOX1, ACOX2, ACP1, ACP2, ACSF2, ACSL1, ACSL5, ACSM5, ACSS3, ACTA2, ACTB, ACTG1, ACTR2, ACTR3, ACY1, ADARB1, ADH5, ADHFE1, ADK, ADSL, AFG3L2, AGL, AGMAT, AGXT, AGXT2, AHCY, AHSG, AIFM1, AK2, AK3, AKR1A1, AKR1D1, AKR7L, ALAD, ALB, ALDH1A1, ALDH2, ALDH3A2, ALDH4A1, ALDH5A1, ALDH6A1, ALDH7A1, ALDH8A1, ALDH9A1, ALDOB, ALDOC, AMACR, AMDHD1, ANPEP, ANXA5, ANXA6, AP1B1, AP1M1, AP2A2, AP2M1, AP3B1, APOA4, APOH, AQP3, ARCN1, ARF1, ARF4, ARF6, ARHGAP1, ARHGDIA, ARPC1A, ARPC2, ARPC3, ARPC4, ARPC5, ARPC5L, AS3MT, ASAH1, ASMTL, ATAD3A, ATIC, ATL2, ATP1A1, ATP1B1, ATP2A2, ATP5F1A, ATP5F1B, ATP5F1C, ATP5F1D, ATP5F1E, ATP5ME, ATP5MF, ATP5MG, ATP5PB, ATP5PD, ATP5PF, ATP5PO, ATP6V1A, ATP6V1B2, ATP7B, AUH, B2M, B3GAT1, BAAT, BCAP31, BCHE, BCKDHA, BCKDHB, BCL9, BDH2, BKGD, BMERB1, BPHL, BPNT1, BRD8, BSG, BUB3, C1QBP, C3, CA2, CALR, CALR3, CALU, CAND1, CANX, CAPRIN1, CAPZA2, CAPZB, CAT, CBR1, CBS, CCT2, CCT3, CCT4, CCT5, CCT6B, CCT7, CCT8, CD36, CD81, CDC42BPA, CDCA8, CDK5R2, CFL2, CHCHD3, CHD4, CHDH, CISD1, CLIC2, CLIC4, CLTA, CLTC, CMPK1, CMPK2, CNDP2, CNP, COBLL1, COCH, COL6A3, COMT, COMTD1, COPA, COPB1, COQ9, COX4I1, COX5A, COX5B, COX7A2, COX7C, COXFA4, CPT1A, CPT2, CRAT, CREG1, CRYL1, CRYZ, CS, CSE1L, CTH, CTNNA1, CTNNB1, CTNND1, CTSB, CTSD, CTSH, CUEDC1, CYB5A, CYB5B, CYB5R2, CYP27A1, CYP2D6, CYP4F8, CYP4V2, CYP51A1, DAO, DARS1, DBI, DBT, DCXR, DDC, DDOST, DDT, DDX10, DDX3X, DECR1, DECR2, DEPDC1, DERL1, DES, DHRS7, DHTKD1, DHX15, DKC1, DLAT, DLD, DLST, DMGDH, DNMBP, DOP1B, DPYS, DPYSL2, DSCAML1, DSTN, DYNC1H1, EBP, ECI1, ECI2, EEA1, EEF1A1, EEF1A2, EEF1B2, EEF1D, EEF1G, EEF2, EEFSEC, EHD3, EHHADH, EIF2AK2, EIF2S1, EIF3A, EIF3B, EIF3E, EIF3F, EIF3H, EIF3J, EIF4A1, EIF4A2, EIF4E, EIF4G1, EIF5, EIF5A2, ELOVL2, ENDOG, ENO1, ENTPD5, EPHX2, EPRS1, EPS8L2, ERGIC1, ERLIN2, ERP29, ERP44, ESD, ETFA, ETFDH, ETHE1, ETNPPL, EVC, EZR, FAAH, FABP1, FABP7, FAH, FAIM, FAM120A, FAM162A, FAM167A, FARSB, FASN, FAU, FBLL1, FBP1, FDX1, FDXR, FGA, FGB, FGG, FH, FKBP3, FKBP4, FMO3, FTCD, FTH1, GALM, GAMT, GANC, GARS1, GART, GATM, GBE1, GCAT, GCDH, GCLM, GCSH, GDI2, GET3, GFM1, GGACT, GGT5, GK, GLB1, GLDC, GLG1, GLO1, GLOD4, GLRX, GLRX5, GLUD1, GLUL, GMPS, GNAI2, GNMT, GOLGB1, GOT1, GOT2, GPD1, GPHN, GPI, GPT2, GPX1, GPX3, GPX4, GRHPR, GRIN2C, GRPEL1, GRSF1, GSR, GSS, GSTK1, GSTO1, GSTZ1, GYS2, HAAO, HACL1, HACL2, HADH, HADHA, HADHB, HAGH, HAL, HAO1, HDGF, HDHD2, HDLBP, HEBP1, HGD, HIBADH, HIBCH, HINT2, HIVEP1, HKDC1, HMGCL, HMGCS1, HMGCS2, HMOX1, HNMT, HNRNPA2B1, HNRNPA3, HNRNPAB, HNRNPH1, HNRNPK, HNRNPM, HNRNPR, HPD, HPGDS, HPX, HSD17B12, HSD17B4, HSDL2, HSF5, HSP90AA1, HSP90B1, HSPA4L, HSPA5, HSPA8, HSPA9, HSPBP1, HSPD1, HSPE1, HYOU1, IDH1, IDH2, IDO2, IMMT, IMPA1, IPO5, IQGAP2, ISY1, ITGB1, IVD, IYD, JADE3, KARS1, KDM5B, KHK, KICS2, KIDINS220, KIF27, KLHL32, KMO, KPNB1, KRT18, KYAT3, KYNU, LAMP1, LAP3, LCP1, LDHA, LDHB, LETM1, LGMN, LHPP, LIPA, LMAN1, LMAN2, LMNA, LONP1, LPGAT1, LRPPRC, LRRC59, LSS, LTA4H, LTF, LYPLA1, MAL2, MAN1C1, MAOA, MAOB, MARS1, MAT1A, MDH1, MDH2, ME1, MED1, METTL27, MGST1, MGST2, MICOS13, MIF, MLYCD, MMUT, MOGS, MOV10, MPC1, MPC2, MPST, MRPL12, MRPL58, MRPS17, MRPS35, MSN, MT-ATP6, MT-ATP8, MT-CO1, MT-CO2, MT-ND1, MT-ND2, MT-ND5, MTARC2, MTCL2, MTDH, MTHFD1, MTR, MTTP, MVK, MYH10, MYH9, NACA, NADK2, NAMPT, NARS1, NDRG1, NDUFA1, NDUFA10, NDUFA11, NDUFA12, NDUFA13, NDUFA2, NDUFA5, NDUFA6, NDUFA7, NDUFA8, NDUFA9, NDUFAB1, NDUFB10, NDUFB3, NDUFB4, NDUFB6, NDUFB7, NDUFB8, NDUFB9, NDUFC2, NDUFS1, NDUFS3, NDUFS6, NDUFS7, NDUFV1, NDUFV2, NHERF1, NIPSNAP1, NIPSNAP2, NIT1, NIT2, NME2, NME4, NMT1, NNT, NOX4, NPB, NPEPPS, NPM1, NQO1, NSDHL, NSUN7, NT5C2, NT5C3B, NT5DC4, NUCB2, NUCLEOLIN, NUDT1, NUDT16L1, NUDT5, OASL, OAT, OCRL, OGDH, OGN, OLA1, OPA1, OSTC, OSTF1, P4HB, PABPC1, PABPC4, PAFAH1B1, PAFAH1B2, PAH, PAICS, PAPSS2, PARK7, PBLD, PCBD1, PCBP2, PCCA, PCCB, PCK1, PCYOX1, PDE1A, PDHA1, PDHB, PDHX, PDIA3, PDIA4, PDIA5, PDIA6, PDK4, PDXK, PEBP1, PECR, PEX5, PFKFB2, PFKM, PFN2, PGAM1, PGD, PGK1, PGM1, PGM2, PHB1, PHB2, PHF20L1, PHKA2, PKDREJ, PKM, PLD6, PLS3, PMPCA, PNPT1, PODN, POLDIP2, POR, PPA1, PPAT, PPFIA1, PPIA, PPIB, PPID, PPIF, PRDX1, PRDX3, PRDX6, PRKAR2A, PRPF6, PRPS2, PSAP, PSAT1, PSMA1, PSMA3, PSMA4, PSMA5, PSMA7, PSMB2, PSMC1, PSMC2, PSMD12, PSMD13, PSMD6, PSMD7, PTBP1, PTGES2, PTGES3, PTGR1, PTGR2, PTGR3, PWP2, PYGL, QDPR, QPRT, RAB10, RAB11FIP3, RAB14, RAB15, RAB1A, RAB2A, RAB35, RAB43, RAB7A, RAB9B, RACK1, RAN, RBP4, RCC1, RDH16, RETSAT, RGN, RHOA, RIDA, RMDN1, RNF213, RNPEP, RPL10A, RPL11, RPL12, RPL14, RPL23, RPL23A, RPL24, RPL26, RPL27A, RPL3, RPL30, RPL31, RPL32, RPL35A, RPL4, RPL5, RPL7, RPL7A, RPL8, RPL9, RPLP0, RPLP1, RPLP2, RPN1, RPN2, RPS10, RPS11, RPS12, RPS13, RPS14, RPS15, RPS15A, RPS16, RPS17, RPS19, RPS2, RPS20, RPS21, RPS23, RPS24, RPS25, RPS26, RPS28, RPS3, RPS3A, RPS4X, RPS7, RPSA, RRBP1, RSU1, RTRAF, SAMM50, SAR1B, SARDH, SARS1, SCARB2, SCCPDH, SDHA, SDHB, SDHC, SDHD, SDSL, SEC11C, SEC22B, SEC23A, SEC24C, SEC31B, SEC61A1, SEC61B, SEL1L3, SEPTIN4, SERBP1, SERPINB10, SERPINC1, SESN3, SF3B3, SF3B6, SFXN1, SH3GL1, SHMT1, SHMT2, SLC25A1, SLC25A11, SLC25A12, SLC25A13, SLC25A20, SLC25A3, SLC25A4, SLC25A5, SLC25A6, SLC2A2, SLC37A4, SLC39A12, SLC4A1, SLC51A, SLC61A1, SLCO1A2, SNRPB, SNRPD3, SNRPG, SNX3, SNX6, SOD1, SORD, SPR, SPTAN1, SPTBN1, SQOR, SRSF1, SRSF2, SSR1, ST13, STARD8, STAT1, STEAP3, STIM1, STOML2, STT3A, SUCLG1, SUCLG2, SULT1C3, SULT6B1, SUOX, SURF4, SYNCRIP, TAGLN, TAGLN2, TALDO1, TANGO2, TCP1, TEX14, TFG, TGM2, THAP12, THNSL2, THYN1, TIMCC, TIMM13, TIMM44, TIMM50, TKFC, TKT, TLN1, TMED10, TMED4, TMED7, TMEM167A, TMF1, TMT1A, TNFRSF21, TOMM70, TPI1, TPM4, TPT1, TRA2A, TRAIP, TRAP1, TSFM, TSNARE1, TST, TTC38, TTLL10, TTPA, TTR, TUBB3, TUBB4B, TUBGCP6, TXN, TXNDC17, TXNL1, UBAP2L, UBE2L3, UBE2N, UBE2V2, UGDH, UGP2, UPB1, UPF2, UQCR10, UQCR11, UQCRB, UQCRC1, UQCRFS1, UROC1, UROD, USP15, USP43, USP5, VAPA, VAT1, VCL, VCP, VDAC1, VDAC2, VIM, VKORC1L1, VPS35, VWA8, WLS, WTAP, XBP1, XDH, XPNPEP3, YARS1, YWHAE, YWHAG, YWHAQ, YWHAZ

Column: mmc2.xlsx-50_Filtration-Unnamed_2
Genes (482): A1CF, AADAC, AASS, ABAT, ABCB11, ABCD3, ABHD14B, ACAA1, ACAA2, ACACA, ACAD11, ACAD9, ACADL, ACADM, ACADS, ACAT1, ACAT2, ACLY, ACO1, ACO2, ACOX1, ACOX2, ACP1, ACSF2, ACSL1, ACSL5, ACSM5, ACSS3, ACTA2, ACTB, ACTG1, ACTR3, ACY1, ADH5, ADHFE1, ADK, ADSL, AGL, AGMAT, AGXT, AGXT2, AHCY, AIFM1, AK2, AK3, AKR1A1, AKR1D1, AKR7L, ALB, ALDH1A1, ALDH2, ALDH4A1, ALDH5A1, ALDH6A1, ALDH7A1, ALDH8A1, ALDH9A1, ALDOB, AMACR, AMDHD1, ANPEP, ANXA5, ANXA6, AP2A2, AP2M1, APOA4, ARCN1, ARF1, ARHGDIA, ATIC, ATP1A1, ATP5F1A, ATP5F1B, ATP5F1C, ATP5ME, ATP5MF, ATP5MG, ATP5PB, ATP5PD, ATP5PF, ATP5PO, BAAT, BCKDHA, BDH2, BKGD, BPHL, BPNT1, C1QBP, CA2, CALM1, CALR, CALU, CAND1, CAPZA2, CAT, CBR1, CBS, CCT2, CCT3, CCT4, CCT5, CCT6B, CCT7, CCT8, CD36, CLTA, CLTC, CMPK2, CNDP2, COMT, COMTD1, COPA, COPB1, COX4I1, COX5A, COX5B, COX6A1, COX7A2, COXFA4, CPT1A, CPT2, CRAT, CRYL1, CRYM, CRYZ, CTH, CTSB, CTSD, CYB5A, CYB5B, CYB5R2, CYP27A1, CYP2D6, CYP4V2, DAO, DBI, DBT, DCXR, DDOST, DDT, DDX3X, DECR1, DHRS7, DHTKD1, DLAT, DLD, DLST, DMGDH, DPYS, DSTN, ECI1, ECI2, EEF1A1, EEF1B2, EEF1D, EEF1G, EEF2, EHHADH, EIF4A2, EIF4G1, ENO1, EPHX2, ERP29, ERP44, ESD, ETFA, ETFDH, FABP1, FABP7, FAH, FASN, FBLL1, FBP1, FDXR, FH, FMO3, FTCD, FTH1, GAMT, GANC, GARS1, GART, GATM, GBE1, GCAT, GCDH, GCSH, GDI2, GGACT, GK, GLDC, GLUD1, GLUL, GMPS, GNB1, GNMT, GOT1, GOT2, GPD1, GPI, GPX1, GPX3, GRHPR, GSTK1, GSTO1, GSTZ1, GYS2, HAAO, HACL1, HADH, HADHA, HADHB, HAL, HAO1, HDLBP, HEBP1, HGD, HIBCH, HINT2, HKDC1, HMGCL, HMGCS1, HMGCS2, HMOX1, HNRNPA2B1, HNRNPA3, HNRNPK, HNRNPM, HPD, HPGDS, HSD17B12, HSD17B4, HSDL2, HSP90AA1, HSP90B1, HSPA4L, HSPA5, HSPA8, HSPA9, HSPD1, HSPE1, HYOU1, IDH1, IDH2, IDO2, IMMT, KARS1, KMO, KRT18, KRT8, KYAT3, KYNU, LAMP1, LDHB, LMNA, LRPPRC, LSS, LTF, LYPLA1, MAT1A, MDH1, MDH2, ME1, METTL27, MGST1, MIF, MMUT, MPC2, MPST, MSN, MT-ND1, MTARC2, MTHFD1, MTTP, MYH10, MYH9, NADK2, NARS1, NDUFA10, NDUFA11, NDUFA12, NDUFA2, NDUFA5, NDUFA8, NDUFA9, NDUFAB1, NDUFB10, NDUFB6, NDUFB8, NDUFB9, NDUFS1, NDUFS3, NDUFV1, NDUFV2, NHERF1, NIPSNAP1, NME2, NME4, NNT, NPEPPS, NPM1, NQO1, NT5C2, NT5DC4, NUCLEOLIN, NUDT16L1, NUDT5, OASL, OAT, OGDH, P4HB, PABPC1, PAH, PAICS, PAPSS2, PARK7, PBLD, PCBD1, PCBP2, PCCA, PCCB, PCYOX1, PDHA1, PDHB, PDHX, PDIA3, PDIA4, PDIA6, PEBP1, PFKFB2, PGAM1, PGK1, PGM1, PGM2, PHB1, PHB2, PLS3, PODN, POR, PPA1, PPAT, PPIA, PPIB, PPIF, PRDX1, PRDX3, PRDX6, PRPS2, PSAP, PSAT1, PSMA7, PTBP1, PTGES3, PTGR1, PWP2, PYGL, QDPR, QPRT, RAB1A, RAB2A, RAB35, RAB7A, RACK1, RAN, RAP1B, RDH16, RETSAT, RGN, RHOA, RIDA, RMDN1, RPL10A, RPL11, RPL12, RPL14, RPL15, RPL22, RPL23, RPL23A, RPL30, RPL31, RPL4, RPL5, RPL7, RPL9, RPLP0, RPLP2, RPN1, RPN2, RPS10, RPS11, RPS12, RPS13, RPS15, RPS15A, RPS16, RPS17, RPS2, RPS20, RPS21, RPS25, RPS27A, RPS28, RPS3, RPS3A, RPS4X, RPS7, RPSA, SAMM50, SAR1B, SARDH, SARS1, SCCPDH, SDHA, SDHB, SEC24C, SEC31B, SEC61A1, SFXN1, SHMT1, SHMT2, SLC25A1, SLC25A11, SLC25A13, SLC25A20, SLC25A3, SLC25A4, SLC25A5, SLC25A6, SLC2A2, SLC4A1, SLCO1A2, SNX3, SOD1, SORD, SPR, SPTAN1, SQOR, SSR1, STT3A, SUCLG1, SUCLG2, SULT1C3, SUOX, SURF4, SYNCRIP, TAGLN2, TALDO1, TCP1, THNSL2, TIMM13, TKFC, TKT, TLN1, TMED10, TMT1A, TOMM70, TPI1, TST, TTC38, TTPA, TTR, TUBA1A, TUBB4B, TXN, UGDH, UGP2, UPB1, UQCRB, UQCRC1, UQCRFS1, UROC1, VAPA, VCP, VDAC1, VDAC2, VWA8, WTAP, XDH, YWHAE, YWHAG, YWHAZ

Column: mmc3.xlsx-Unique_in_LE_vs_C-Unnamed_2
Genes (78): A1CF, ACAD11, ACSM5, ACTA2, ALDH5A1, AP2M1, ARCN1, ARHGDIA, BCKDHA, C1QBP, CA2, CALU, CD36, CMPK2, CNDP2, COX7A2, CPT1A, CRAT, EEF1D, EEF1G, EIF4G1, FDXR, FTH1, GARS1, GMPS, GNB1, GPX4, HDLBP, HEBP1, HINT2, HKDC1, HMGCL, HNRNPM, HSPA4L, HYOU1, KARS1, LAMP1, LMNA, MMUT, NDUFA2, NDUFA8, NDUFB8, NHERF1, NPEPPS, PFKFB2, PSMA7, PTGES3, RAB1A, RAB35, RAB7A, RPL11, RPL12, RPL15, RPL23A, RPL4, RPL5, RPL7, RPS21, SDHB, SEC31B, SEC61A1, SLC25A4, SLC4A1, SNX3, SPTAN1, SQOR, SSR1, STT3A, TLN1, TMED10, TMT1A, TOMM70, TTPA, TTR, UGDH, VAPA, VWA8, YWHAG

Column: mmc3.xlsx-Unique_in_C_vs_S-Unnamed_2
Genes (70): ABCD3, ACAD11, ACP1, ACSM5, ACTA2, AGL, ALDH5A1, ANPEP, APOA4, ARCN1, C1QBP, CALR, CALU, CAPZA2, CD36, CMPK2, CNDP2, COX7A2, CPT1A, CYP2D6, DAO, DBT, DHTKD1, EEF1B2, EEF1G, EIF4G1, FBLL1, GARS1, GPX4, HINT2, HNRNPM, HPGDS, IDO2, KARS1, KYNU, LSS, LYPLA1, MMUT, NARS1, NDUFA2, NDUFA5, NDUFA8, NDUFB8, NHERF1, NPEPPS, OASL, PFKFB2, PTGES3, RAB1A, RAB2A, RAB7A, RAN, RPL11, RPL15, RPL4, RPL5, RPS11, SARS1, SDHB, SEC31B, SLC25A4, SLC4A1, SLCO1A2, SPR, STT3A, TAGLN2, TMED10, TMT1A, UQCRFS1, VAPA

Column: mmc3.xlsx-unique_in_LE_vs_S-Unnamed_2
Genes (66): A1CF, ABCD3, ACP1, AGL, ANPEP, AP2M1, APOA4, ARHGDIA, BCKDHA, CA2, CALR, CAPZA2, CRAT, CYP2D6, DAO, DBT, DHTKD1, EEF1B2, EEF1D, FBLL1, FDXR, FTH1, GMPS, GNB1, HDLBP, HEBP1, HKDC1, HMGCL, HPGDS, HSPA4L, HYOU1, IDO2, KYNU, LAMP1, LMNA, LSS, LYPLA1, NARS1, NDUFA5, OASL, PSMA7, RAB2A, RAB35, RAN, RPL12, RPL23A, RPL7, RPS11, RPS21, SARS1, SEC61A1, SLCO1A2, SNX3, SPR, SPTAN1, SQOR, SSR1, TAGLN2, TLN1, TOMM70, TTPA, TTR, UGDH, UQCRFS1, VWA8, YWHAG
